Source: Rummagene, which extracts columns of genes from supplementary tables. Genes are given as human symbols even where the study used another organism, and not in the table's order.

Genes (15): CAV1 FTO GIPR HHEX IGF1 IGF2 IGF2BP2 IGFBP4 IGFBP6 INSR LDLR LEP LPL PPARG WFS1
Column: KADI_9_1732513.nxml--Unnamed_0
Caption: Amongst all the genes analysed, only CAV1 showed differences related to the lifestyle intervention (**Table 3**)  Panel of genes analysed by RT-qPCR in fat tissue of impaired glucose regulation (IGR) patients (n = 20) before and 6 months after the lifestyle intervention. The results are shown as average ± SE. * p ≤ 0.025GenePPARGGIPRIGF2BP2FTOCAV1IGF1 RINSRIGFBP4WFSIGF-ILPLIGFBP-2IGF-IIIGFBP-6LEPLDLRIGFR-2HHEX

Paper: PMC7153542
